Paper: PMC13550633
Gene lists read by software from the paper's tables and supplementary files (Rummagene). Names were converted to human gene symbols, whatever the organism studied; row order is not kept.

Column: 41467_2026_76087_MOESM1_ESM.pdf-2-Atom_1
Genes (11): SUPT20H C2 C6 C9 PLAC8 PLEKHM1 BBS9 C3 C7 C4A C5

Column: 41467_2026_76087_MOESM1_ESM.pdf-3-Atom_2
Genes (10): C7 PLAC8 C2 C5 PLEKHM1 C6 C12orf57 C9 C3 BBS9
